Gene lists read by software from the paper's tables and supplementary files (Rummagene). Names were converted to human gene symbols, whatever the organism studied; row order is not kept.

Genes (337): LOX, KLF7, CDKN1B, ECM2, SERPINB3, CRIP2, CHIC2, ABCD3, STC1, CCDC88C, LCN2, HAS3, RSPH4A, CFD, CDKN2B, SNAI2, JAK1, SEMA6D, EPB41L4A, AGR2, H1-0, STXBP1, INSIG2, UBASH3B, IL33R, IRF9, PSAT1, PDE4D, BTBD16, CXCL3, NIBAN1, HMGA2, GBP1, DUSP16, TNFAIP3, CASP9, CLTRN, KRCC1, ZMYM5, SLC22A4, NEDD9, PNMA2, JUN, SLC2A1, CXCL2, C1RL, RMI2, ABCA12, TNFAIP6, MTUS1, FAR2, LAMB3, AFAP1, NMRK1, TCIM, PLEKHA2, FGD4, NFIL3, LMO4, COL4A4, PFKFB4, MXI1, TRIB3, SMAD9, CFI, OTULINL, ULK1, TPR, THBS1, HS3ST1, PPP1R3B, AVPI1, PHLDB2, DUSP5, CPM, ERRFI1, SMC4, MB, ZBED2, PNO1, RNF24, SH3BP2, LXN, JDP2, MFAP5, FABP4, ITGB6, BNIP3L, ANKRD37, PCK2, RPL27A, FOSL2, KHDRBS3, SH3BP5, IGFBP3, ALDOC, CHRNA9, EGR1, MAP1LC3B, HNRNPD, TFPI, SCCPDH, SIAE, HSPH1, DCAF10, ADM, EVA1C, NUDT7, CTH, SMCO4, H2AC6, MARCKSL1, NRCAM, MAFF, SLC16A6, LURAP1L, HPGD, P4HA1, PPARGC1A, PCSK5, AKR1C2, TOX2, CCN5, BOP1, TSC22D3, GTPBP2, CSGALNACT1, COL5A1, INHBE, AKR1C3, RNASE4, LOXL2, CYB5D2, KRT5, IRS2, CXCL8, NRG1, TUBA1A, ABCG1, CXCR4, FOS, PPP1R15A, BIRC3, ANKRD22, TMEM139, ANG, NTN4, SERPINI1, SPINK6, PRDM1, PNPT1, TNFAIP2, HSPA8, GDAP1, AKR1C1, SESN2, CP, ENO2, SMAD2, MBNL2, ZNF823, ARRDC3, PLA2G4A, YPEL3, ZBTB10, ASNS, REEP6, SLC6A14, CPS1, TRIM31, KRT6A, SELENOP, IRAK2, VLDLR, SPAG4, ANKRD29, ARHGAP45, SPINK13, NDRG1, CAMK2N1, HERPUD1, DOCK4, TMEM171, SMAD6, SKIL, NOG, BNIP3, ORAI3, CSRNP1, STC2, TMEFF1, SIX2, FUT1, RSAD2, CCN2, TMC4, FZD10, EMP1, ARLN, UGT8, TRIB1, BHLHE40, GADD45B, MILR1, CYP3A5, NRIP1, ACTA2, CCNG2, PLD6, SLC1A4, NEXN, SPACA9, BACH1, PTX3, ATF3, RMDN2, STIP1, PSMD11, ACSL5, GBP2, CARD16, NREP, LARP6, IL6, SKP2, LIMCH1, POLR3G, ALDH6A1, BLVRB, CA9, GCNT3, NEBL, NNMT, BMP2, NFYA, HBEGF, KRT6B, PSCA, IL20RB, SGK1, DNAJC15, PADI1, PHLDA1, PHGDH, DLX2, RORA, CCL20, TMEM107, GADD45A, PCSK1, TNC, GDF15, CDK17, NUPR1, SLC2A3, CLIC5, TMTC1, PELI2, KLHL24, TMEM45A, GNA15, GLIS2, HEY1, C11orf86, EPSTI1, DUSP1, ADRB1, TMPRSS3, PDK1, RAB40C, STEAP4, PLAC8, SIK1, EBF3, CFAP96, CREB5, PLSCR4, VEGFA, MAML2, RHOB, MMP10, GDPD1, BCAR3, SCNN1A, IRF7, CASZ1, TSLIG3A, SOD2, SCG5, EIF5A2, UROD, SDC4, CARS1, IRF2BP2, CBS, GABARAPL1, CPEB4, NNT, IFI6, MMP12, EGLN3, CCDC86, GALNT6, TMT1A, C11orf71, SACS, ADSS1, ZNF292, RHOU, GJA1, CALB1, H2AJ, KYNU, EFNA1, SERTAD4, ASS1, NEURL1B, SLC12A3, HS3ST3A1, RBCK1, SYT17, FAM13A, PSPH, RPS6KA2, SERPINB2, SAMD11, UNC5B, PLOD2, MUC1, SOCS6, PBLD, LRATD2, ITPRIP, EDN2, CREBL2, TRIM2, KRT14
Column: pone.0087767.s006.xls-supplementary_table_S3-Unnamed_1
Caption: were downregulated in the radioresistant CNE2-IR cells as compared with the radiosensitive CNE2 cells (**Table S4**)  Differentially expressed mRNAs in radioresistantCNE2-IR and radiosensitive CNE-2 cells. (XLS)  Click here for additional data file

Genes (174): MAFF, TMEFF1, DUSP1, CPS1, PHLDB2, ADRB1, SLC2A1, BACH1, AGR2, SPINK6, SESN2, LAMB3, MBNL2, TMTC1, TSC22D3, ADM, TMT1A, CDKN2B, IRAK2, SOD2, RHOB, SMC4, LURAP1L, RSAD2, JUN, JAK1, CPM, STEAP4, CREB5, CDK17, FZD10, PFKFB4, BMP2, PNMA2, ERRFI1, ADSS1, MTUS1, RMI2, ACSL5, MXI1, FOS, MARCKSL1, ZNF823, AFAP1, VEGFA, DLX2, RHOU, SEMA6D, PSCA, NDRG1, PCSK1, TRIB3, PPARGC1A, LMO4, TFPI, SERTAD4, PLSCR4, CASP9, CDKN1B, ULK1, C1RL, NIBAN1, GTPBP2, TNFAIP6, SMCO4, BLVRB, NFIL3, DCAF10, PLEKHA2, SLC6A14, TRIM2, LOX, SLC1A4, RAB40C, SNAI2, TNFAIP2, IL6, PSMD11, CSGALNACT1, ZNF292, PRDM1, NRIP1, NNT, NOG, GADD45B, NEDD9, IRF2BP2, SIX2, CBS, MMP10, RBCK1, STC2, H1-0, SMAD2, EGR1, STXBP1, COL4A4, RNF24, EMP1, HPGD, OTULINL, CALB1, ARHGAP45, SOCS6, RNASE4, TRIB1, PPP1R3B, NTN4, HERPUD1, AVPI1, PBLD, CARS1, MAP1LC3B, BNIP3L, TRIM31, KLHL24, SLC2A3, INSIG2, NEBL, PELI2, GDPD1, GBP1, ENO2, DUSP5, PDE4D, SDC4, SLC16A6, TNC, SMAD9, BCAR3, PADI1, IRS2, GDAP1, INHBE, CPEB4, PDK1, CXCL8, GABARAPL1, FOSL2, TMEM139, FUT1, CCDC88C, CAMK2N1, ARRDC3, LRATD2, ABCG1, DUSP16, LIMCH1, P4HA1, KRT5, IGFBP3, SAMD11, GADD45A, GBP2, GALNT6, HBEGF, ANG, ANKRD37, PHLDA1, CTH, ABCA12, CREBL2, EGLN3, PSAT1, RPS6KA2, CLIC5, TNFAIP3, PLOD2, CXCL2, TCIM, STC1, HMGA2, CCNG2, THBS1
Column: pone.0087767.s008.xls-miRNA-gene_pair-Unnamed_1
Caption: and 174 genes formed 375 miRNA-target gene pairs with an inverse correlation of expression (**Table S6**)  miRNA-target gene pairs with an inverse correlation of expression. (XLS)  Click here for additional data file

Genes (9): VEGFA, IL6, CCNG2, DUSP1, THBS1, CXCR4, CXCL8, SOD2, GAPDH
Column: pone.0087767.s005.xls-primer_sequence-Unnamed_1
Caption: primers for amplification of mRNAs were designed by primer premier 5.0 and summarized in **Table S3**  Gene symbols, primer sequences, and product sizes of selected 8 mRNAs. (XLS)  Click here for additional data file

Paper: PMC3909230
